Paper: PMC7498449
Source: Rummagene, which extracts columns of genes from supplementary tables. Genes are given as human symbols even where the study used another organism, and not in the table's order.

Column: 41598_2020_72333_MOESM1_ESM.docx-9-Table_S10_Functional_protein_partners_predicted_by_STRING_1
Caption: deleterious nsSNPs by FATHMM and only one deleterious nsSNPs was predicted by FunSeq. (Table **S1**)  Supplementary Information
Genes (9): ASPHD1, DOC2A, FBXL2, FBXL20, GDPD3, HIRIP3, KCTD13, TLCD3B, WDR26

Column: 41598_2020_72333_MOESM1_ESM.docx-10-Table_S11_Interaction_of_YPEL3_with_other_genes_and_their_network_group
Caption: deleterious nsSNPs by FATHMM and only one deleterious nsSNPs was predicted by FunSeq. (Table **S1**)  Supplementary Information
Genes (20): CRBN, DOK7, FCHO2, KLHL24, LIN7A, LY6G6D, MIS18A, OIP5, PBXIP1, PDE4C, PISD, PPM1M, SLC9A5, UPK3B, WIPI2, YPEL1, YPEL2, YPEL4, YPEL5, ZC3H6
